Paper: PMC9198484
Source: Rummagene, which extracts columns of genes from supplementary tables. Genes are given as human symbols even where the study used another organism, and not in the table's order.

Column: Table2.XLSX-Sheet1-Primer_sequences_and_accession_numbers_used_in_real-time_PCR_validation
Caption: Click here for additional data file
Genes (7): ADH1A, DDIT4, FADS2, HSPA1A, PPP1R3B, PSMC3, USP13
